Paper: PMC5477429
Gene lists read by software from the paper's tables and supplementary files (Rummagene). Names were converted to human gene symbols, whatever the organism studied; row order is not kept.

Column: v1.xml-Table_1-Mutated_Genes
Genes (18): PLEC HRAS ATP2A2 ATP2C1 CTNNB1 FLG STS CDSN COL7A1 CSTA CLDN1 PTEN JUP TP63 KRT10 ABCA12 TGFBR1 SPINK5
